Paper: PMC8256360
Gene lists read by software from the paper's tables and supplementary files (Rummagene). Names were converted to human gene symbols, whatever the organism studied; row order is not kept.

Column: JCMM-25-6318-s002.docx-0-ACTG2
Caption: 313 genes associated with different polycystic kidney diseases were focused on and analysed (Table **S1**)  Table S1  Click here for additional data file
Genes (28): AHI1, ALG8, ALG9, AMER1, ANKS6, ARL13B, ARL3, ARL6, ATF6B, ATP2A2, ATXN10, B3GLCT, B9D1, BBIP1, BBS1, BBS10, BBS12, BBS2, BBS4, BBS5, BBS7, BBS9, BICC1, BNC2, BSND, IFT27, MKKS, TTC8

Column: JCMM-25-6318-s002.docx-0-BUB1B
Caption: 313 genes associated with different polycystic kidney diseases were focused on and analysed (Table **S1**)  Table S1  Click here for additional data file
Genes (27): CALR, CANX, CC2D2A, CCDC28B, CD96, CDC73, CDKN1C, CEP164, CEP290, CEP41, CEP55, CEP57, CEP83, CFAP418, CHRM3, CKAP4, COL4A1, COL4A2, COL4A4, COMT, CPT2, CSPP1, DCDC2, DDOST, DHCR7, DNAJB11, DNAJB9

Column: JCMM-25-6318-s002.docx-0-DNAJC10
Caption: 313 genes associated with different polycystic kidney diseases were focused on and analysed (Table **S1**)  Table S1  Click here for additional data file
Genes (32): DNAJC3, DYNC2H1, DZIP1L, EDEM1, EDEM2, EDEM3, EFCAB7, EIF2AK3, ERLEC1, ERO1A, ERO1B, ESCO2, ETFA, ETFB, ETFDH, EYA1, FIBP, FLCN, FLI1, FLNC, FRAS1, GANAB, GLA, GLIS2, GLIS3, GP1BB, GPC3, GPC4, GREB1L, GRIP1, HDAC8, PKHD1

Column: JCMM-25-6318-s002.docx-0-HNF1B
Caption: 313 genes associated with different polycystic kidney diseases were focused on and analysed (Table **S1**)  Table S1  Click here for additional data file
Genes (31): HNF4A, HOXD13, HSP90B1, HSPA5, HYOU1, IFT122, IFT140, IFT172, IFT27, IFT43, IFT74, IFT80, IGF2, INPP5E, INVS, IQCB1, KAT6B, KCNQ1, KIAA0586, KIF7, KMT2A, LAMA3, LAMB3, LAMC2, LIPT2, LRP2, LRP5, LZTFL1, MAPKBP1, TTC21B, WDR19

Column: JCMM-25-6318-s002.docx-0-MKKS
Caption: 313 genes associated with different polycystic kidney diseases were focused on and analysed (Table **S1**)  Table S1  Click here for additional data file
Genes (27): CEP290, GLIS2, INVS, IQCB1, MLEC, MOGS, MSTN, MUC1, MYH11, MYLK, NEK1, NEK8, NIPBL, NOTCH2, NPHP1, NPHP3, NRIP1, NXN, OFD1, OS9, PAX2, PDE6D, PDIA3, PEX1, RPGRIP1L, SDCCAG8, TMEM67

Column: JCMM-25-6318-s002.docx-0-PEX11B
Caption: 313 genes associated with different polycystic kidney diseases were focused on and analysed (Table **S1**)  Table S1  Click here for additional data file
Genes (32): BBS9, PEX12, PEX13, PEX14, PEX16, PEX19, PEX2, PEX26, PEX3, PEX5, PEX6, PIEZO2, PIGN, PIGQ, PKD1, PKHD1, PMM2, PORCN, PRKAR1A, PRKCSH, RAD21, REN, ROR2, RPGRIP1, RPGRIP1L, RPN1, RPN2, RSPO2, SALL1, SDCCAG8, SEC13, SEC24B

Column: JCMM-25-6318-s002.docx-0-SEC31A
Caption: 313 genes associated with different polycystic kidney diseases were focused on and analysed (Table **S1**)  Table S1  Click here for additional data file
Genes (28): SEC61A1, SEC61A2, SEC61B, SEC61G, SEC62, SEC63, SETD5, SHANK3, SIL1, SIX1, SIX5, SKIC2, SMC1A, SMC3, SNRPB, SPIN4, STT3A, STT3B, TBCK, TBX1, TBX18, TCTN1, TCTN2, TCTN3, TFAP2A, TMEM107, TMEM138, TMEM216

Column: JCMM-25-6318-s002.docx-0-TMEM237
Caption: 313 genes associated with different polycystic kidney diseases were focused on and analysed (Table **S1**)  Table S1  Click here for additional data file
Genes (24): DYNC2I2, IFT54, SKIC3, TMEM260, TMEM67, TRIM21, TRIM32, TRIP11, TRIP13, TSC1, TSC2, TTBK2, TTC21B, TTC8, UGGT1, UGGT2, VHL, WDPCP, WDR19, WDR35, WNT3, XPNPEP3, ZEB2, ZNF423
